Source: Rummagene, which extracts columns of genes from supplementary tables. Genes are given as human symbols even where the study used another organism, and not in the table's order.

Genes (105): CDK1, PTK2, CCND1, BCL2, DVL3, GATA3, KRAS, BRAF, CDH2, MRE11, ACACA, SNAI1, SMAD1, SYK, IGF1R, ERRFI1, PXN, ESR1, PECAM1, CHEK1, EGFR, SMAD3, BCL2L11, BCL2L1, MAPK14, STMN1, FOXO3, RAB25, PTGS2, NOTCH3, ERCC1, RAD51, RAF1, KIT, BID, IGFBP2, NCOA3, AR, MSH6, RAD50, CDH1, CDKN1B, ANXA1, COL6A1, ERBB2, YWHAE, PTCH1, MAPT, PGR, CLDN7, PIK3CA, XRCC1, SMAD4, TSC2, MAPK9, GAB2, STAT5A, FN1, MET, EEF2K, YBX1, MSH2, BAX, CTNNB1, SRC, BIRC2, BECN1, IRS1, CCNE1, EEF2, PCNA, CDH3, EIF4EBP1, CHEK2, XIAP, RPS6KB1, NOTCH1, EIF4E, CAV1, PRKCA, VASP, AKT3, PRKAA1, INPP4B, CASP8, PTEN, YAP1, DIABLO, NF2, MAP2K1, ERBB3, RB1, KDR, BAK1, AKT1, GSK3A, CTNNA1, AKT2, PARK7, MYC, CCNB1, PIK3R1, GSK3B, TP53, TP53BP1
Column: 13073_2015_135_MOESM4_ESM.xlsx-A_coef_mrna-A_estimated_mRNA_coefficients_univariate_analysis; 13073_2015_135_MOESM4_ESM.xlsx-B_pval_mrna-B_p-values_for_estimated_mRNA_coefficients_univariate_analysis; 13073_2015_135_MOESM4_ESM.xlsx-C_coef_mir-C_estimated_miRNA_coefficients_univariate_analysis; 13073_2015_135_MOESM4_ESM.xlsx-D_pval_mir-D_p-values_for_estimated_miRNA_coefficients_univariate_analysis; 13073_2015_135_MOESM4_ESM.xlsx-E_coef_const-E_estimated_constants_univariate_analysis; and 6 more

Genes (98): CASP8, MAPT, BAK1, SMAD3, PXN, BAX, BCL2L11, YAP1, PIK3R1, SYK, CDH1, EGFR, AKT1, KDR, PTCH1, XRCC1, CDK1, NF2, EEF2, ACACA, GSK3B, CCNB1, MAPK9, PTK2, MYC, AKT3, CHEK2, EIF4E, MET, NCOA3, PECAM1, PRKAA1, RAD50, GSK3A, FN1, ERRFI1, ERBB2, COL6A1, PARK7, STAT5A, MAPK14, BID, EEF2K, GAB2, ERBB3, PTGS2, MSH2, ANXA1, YWHAE, YBX1, VASP, XIAP, TP53BP1, PRKCA, CTNNB1, KRAS, BIRC2, CDH3, RAF1, RAD51, AKT2, CAV1, FOXO3, STMN1, DIABLO, PTEN, PCNA, CTNNA1, PIK3CA, ESR1, IGF1R, NOTCH1, BRAF, MSH6, SMAD1, MRE11, NOTCH3, BECN1, AR, CHEK1, INPP4B, CCNE1, TSC2, TP53, IGFBP2, MAP2K1, BCL2L1, GATA3, DVL3, CCND1, SRC, CDKN1B, PGR, IRS1, RPS6KB1, SNAI1, CLDN7, RB1
Column: 13073_2015_135_MOESM4_ESM.xlsx-G_Sig_miRNA-protein_pairs-G_significant_protein-miRNA_pairs

Genes (29): GAB2, GSK3B, TP53, PRKCA, RPS6KB1, CDKN1B, XIAP, PTCH1, CTNNB1, ERBB3, EIF4E, MAP2K1, CCND1, MSH6, BAK1, BRAF, YAP1, RB1, DVL3, RAF1, MAPK14, STMN1, PIK3R1, NF2, PTEN, KRAS, PRKAA1, BCL2L11, IRS1
Column: 13073_2015_135_MOESM4_ESM.xlsx-M_In_silico_predictions-Unnamed_1

Genes (100): EIF4EBP1, ERRFI1, MAPK14, KRAS, MET, FOXO3, BAK1, SYK, NF2, BCL2, PXN, PTEN, EEF2, IRS1, PRKAA1, PGR, CLDN7, YBX1, BCL2L11, XRCC1, EEF2K, DIABLO, GATA3, NCOA3, SRC, TP53BP1, GAB2, RAB25, CDKN1B, BIRC2, PARK7, BCL2L1, EGFR, RPS6KB1, RAF1, YWHAE, PCNA, MAPK9, PIK3R1, DVL3, YAP1, MSH6, CTNNA1, MRE11, RAD50, IGF1R, MAP2K1, ACACA, CCND1, MYC, KDR, ANXA1, CDH1, CCNE1, ERCC1, AR, XIAP, ERBB2, CDH2, PECAM1, RB1, SMAD4, SMAD3, MSH2, CDK1, ESR1, ERBB3, PTK2, VASP, CDH3, TSC2, BRAF, PTGS2, FN1, TP53, BAX, STAT5A, SMAD1, CASP8, MAPT, STMN1, NOTCH3, EIF4E, CAV1, COL6A1, SNAI1, RAD51, BID, PIK3CA, BECN1, KIT, CHEK2, IGFBP2, CHEK1, CTNNB1, PRKCA, NOTCH1, CCNB1, PTCH1, INPP4B
Column: 13073_2015_135_MOESM4_ESM.xlsx-Q_Oslo2_RPPA_data-Unnamed_1

Paper: PMC4396592
